Source: Rummagene, which extracts columns of genes from supplementary tables. Genes are given as human symbols even where the study used another organism, and not in the table's order.

Genes (5): AR EGFR MAPK1 MAPK3 STAT3
Column: 41598_2025_4267_MOESM2_ESM.pdf-0-DB_ID

Genes (6): AR EGFR FOXO1 MAPK1 MAPK3 STAT3
Column: 41598_2025_4267_MOESM2_ESM.pdf-1-Compound

Paper: PMC12181434
